Paper: PMC4741615 (part 3 of 3)
Source: Rummagene, which extracts columns of genes from supplementary tables. Genes are given as human symbols even where the study used another organism, and not in the table's order.

Column: oncotarget-06-31413-s002.xlsx-3_siCLIC1_EVs-Gene_names
Caption: proteins from NT EVs, siCLIC1 EVs and CLIC1 FLAG EVs, respectively (Fig. S10A and **Supplementary Table 1**)
Genes (2178): AAK1, AARS1, AARSD1, ABCA1, ABCB6, ABCC1, ABCC4, ABCE1, ABCF2, ABCF3, ABHD14B, ABI1, ABI2, ABR, ACACA, ACAD9, ACADVL, ACLY, ACOT7, ACP1, ACP2, ACP3, ACSL3, ACSL4, ACTG1, ACTN1, ACTN2, ACTN3, ACTN4, ACTR1B, ACTR2, ACTR3, ACVR1, ACY1, ACYP1, ADAM10, ADAM12, ADAM15, ADAM17, ADAM22, ADAM23, ADAM9, ADAMTSL1, ADCY8, ADD1, ADD3, ADGRF4, ADGRG1, ADGRL1, ADH5, ADI1, ADK, ADRA1B, ADSL, ADSS2, AFDN, AGFG1, AGL, AGRN, AHCY, AHCYL1, AHNAK, AHNAK2, AHSA1, AIDA, AIFM2, AIMP1, AIMP2, AIP, AK1, AK4, AKAP12, AKR1A1, AKR1B1, AKR1C1, AKR1C2, AKR1D1, AKR7A2, AKT1, AKT2, AKT3, ALAD, ALCAM, ALDH18A1, ALDH1A3, ALDH3B1, ALDH9A1, ALDOA, ALDOC, ALK, AMPD2, ANGPTL2, ANGPTL4, ANK1, ANKFY1, ANKH, ANKIB1, ANKRD13A, ANO6, ANTXR1, ANTXR2, ANXA1, ANXA11, ANXA4, ANXA5, ANXA6, ANXA7, AP1B1, AP1G1, AP1M1, AP1S1, AP2A1, AP2A2, AP2B1, AP2M1, AP2S1, AP3B1, AP3D1, AP3M1, AP3S1, APEH, APH1A, APLP2, APMAP, APOB, APOE, APOL2, APP, APPL2, APRT, ARCN1, ARF4, ARF5, ARF6, ARFGEF1, ARFGEF2, ARFIP1, ARHGAP1, ARHGAP17, ARHGAP22, ARHGAP28, ARHGDIA, ARHGEF1, ARHGEF2, ARHGEF40, ARL1, ARL13B, ARL15, ARL3, ARL6, ARL6IP5, ARL8A, ARL8B, ARPC1A, ARPC1B, ARPC2, ARPC3, ARPC5, ARPC5L, ARRDC1, ASCC3, ASL, ASNS, ASS1, ATG3, ATG5, ATG7, ATIC, ATL3, ATOX1, ATP11B, ATP11C, ATP12A, ATP13A3, ATP1A1, ATP1B1, ATP1B3, ATP2B1, ATP2B3, ATP2B4, ATP2C1, ATP5F1A, ATP5F1B, ATP6AP1, ATP6AP2, ATP6V0A1, ATP6V0D1, ATP6V1A, ATP6V1B2, ATP6V1E1, ATP6V1G1, ATP6V1H, ATP7A, ATP9A, ATRN, ATXN2L, AXL, B2M, B3GAT3, B4GALT1, BABAM1, BACE2, BAG2, BAG3, BAG5, BAIAP2, BANF1, BASP1, BAX, BCAP31, BCL2L12, BDH2, BDKRB1, BDKRB2, BID, BIN1, BIRC6, BLK, BLMH, BLVRA, BLVRB, BMP1, BMPR1A, BMPR2, BOLA2, BPGM, BPNT2, BRK1, BSG, BST2, BTAF1, BTN2A1, BTN3A1, BTN3A2, BTN3A3, BUB3, BZW1, C12orf57, C1R, C1S, C1orf21, C2CD5, C3, C3AR1, C5AR1, CA12, CA9, CAB39, CABLES2, CACNA1D, CACNA2D1, CACNG8, CACYBP, CAD, CADM1, CALD1, CALU, CAMK2D, CAND1, CANX, CAP1, CAPG, CAPN1, CAPN2, CAPN5, CAPN6, CAPN7, CAPNS1, CAPZA1, CAPZA2, CAPZB, CARHSP1, CARM1, CARS1, CASK, CASP3, CASP6, CAST, CAT, CAV1, CAVIN1, CAVIN3, CBR1, CBR3, CC2D1A, CC2D1B, CCAR2, CCDC124, CCDC93, CCM2, CCNY, CCNYL1, CCR1, CCRL2, CCS, CCT2, CCT3, CCT4, CCT5, CCT6A, CCT7, CCT8, CD109, CD151, CD276, CD2AP, CD320, CD33, CD44, CD46, CD47, CD58, CD59, CD63, CD70, CD74, CD81, CD82, CD9, CD99, CD99L2, CDC37, CDC42, CDC42BPA, CDC42BPB, CDC50A, CDH11, CDH13, CDH2, CDH4, CDK1, CDK14, CDK16, CDK4, CDK5, CELSR1, CELSR2, CELSR3, CEMIP, CEMIP2, CEP55, CEP89, CFL1, CFL2, CHI3L1, CHIC2, CHM, CHMP1A, CHMP1B, CHMP2A, CHMP2B, CHMP3, CHMP4A, CHMP4B, CHMP5, CHMP6, CHUK, CIAO1, CKAP4, CKM, CLCN3, CLCN7, CLDN12, CLDND1, CLEC11A, CLIC1, CLIC4, CLINT1, CLMP, CLTA, CLTC, CLU, CMAS, CMPK1, CNDP2, CNNM3, CNNM4, CNOT1, CNOT12, CNP, CNRIP1, COASY, COBL, COG3, COG5, COG6, COG7, COL12A1, COL1A2, COL5A1, COL5A2, COL6A1, COL6A2, COL6A3, COLGALT1, COMMD2, COMMD4, COMMD5, COMMD7, COMT, COPA, COPB1, COPB2, COPE, COPG1, COPG2, COPS2, COPS3, COPS4, COPS5, COPS6, COPS7A, COPS8, CORO1B, CORO1C, COTL1, CPD, CPM, CPNE1, CPNE2, CPNE3, CRABP2, CRK, CRKL, CRTAP, CRYZ, CS, CSDE1, CSE1L, CSF1, CSK, CSMD2, CSNK1A1, CSNK1G1, CSNK1G2, CSNK1G3, CSNK2A1, CSPG4, CSRP1, CST3, CSTB, CTBP1, CTBP2, CTDSP1, CTH, CTNNA1, CTNNA2, CTNNAL1, CTNNB1, CTNND1, CTPS1, CTSA, CTSB, CTSD, CTSF, CTTN, CUL1, CUL2, CUL3, CUL4A, CUL4B, CUL5, CXADR, CYB5B, CYB5R3, CYBRD1, CYFIP1, CYFIP2, CYRIB, CYSTM1, DAAM1, DAB2, DAG1, DBI, DBNL, DCBLD2, DCC, DCD, DCPH1, DCTD, DCTN2, DCTN3, DCUN1D3, DCXR, DDAH1, DDAH2, DDB1, DDR2, DDX1, DDX17, DDX21, DDX5, DECR1, DENR, DHRS7, DHX15, DHX30, DHX9, DIAPH1, DIAPH2, DIP2A, DIP2B, DIP2C, DIS3, DISP1, DKC1, DLG1, DLG3, DLG5, DLGAP4, DNAAF5, DNAH8, DNAJA1, DNAJA2, DNAJB1, DNAJB2, DNAJB4, DNAJC13, DNAJC5, DNAJC7, DNAJC9, DNASE1L1, DNM1, DNM1L, DNPEP, DOCK1, DOCK11, DOCK5, DOCK7, DOCK9, DOP1B, DPP3, DPP4, DPYSL2, DPYSL3, DRG2, DSG2, DST, DSTN, DTNA, DTYMK, DUSP3, DYNC1H1, DYNC1I2, DYNC1LI1, DYNC1LI2, DYNLL1, ECE1, ECM1, ECPAS, EDF1, EDIL3, EDNRA, EEF1B2, EEF1D, EEF1E1, EEF1G, EEF2, EFNA5, EFNB1, EFNB2, EFR3A, EFR3B, EFTUD2, EGFR, EHBP1, EHBP1L1, EHD1, EHD2, EHD3, EHD4, EIF1, EIF2AK2, EIF2B4, EIF2S1, EIF2S2, EIF3A, EIF3B, EIF3D, EIF3E, EIF3F, EIF3G, EIF3I, EIF3K, EIF4A1, EIF4A3, EIF4E, EIF4G1, EIF4G2, EIF4G3, EIF4H, EIF5, EIF5B, EIF6, ELMO1, ELOB, ELOC, ELP1, ENAH, ENG, ENO1, ENO2, ENPP1, EPB41, EPB41L1, EPB41L2, EPB41L4B, EPB41L5, EPHA2, EPHA4, EPHA5, EPHB1, EPHB2, EPHB3, EPHB4, EPHX1, EPN2, EPN3, EPRS1, EPS15L1, ERBIN, ERGIC1, ERH, ERP44, ESD, ESYT1, ESYT2, ETF1, ETFA, ETFB, EVA1A, EVA1B, EVI2B, EXOC1, EXOC2, EXOC3, EXOC4, EXOC5, EXOC6B, EXOC7, EXOC8, EXOSC10, EXTL2, EZR, F10, F11R, F2R, F2RL1, F3, FAM120A, FAM168A, FAM171A1, FAM234A, FAM3C, FAM91A1, FAP, FARP1, FARP2, FARSA, FARSB, FAS, FASN, FAT1, FAT4, FBL, FBLN1, FBN1, FBXL20, FBXO17, FBXO22, FBXW11, FDPS, FEN1, FERMT1, FERMT2, FERMT3, FH, FHL1, FHOD1, FIBP, FIS1, FKBP10, FKBP4, FLII, FLNA, FLNB, FLNC, FLOT1, FLOT2, FLRT2, FLVCR1, FMNL2, FMNL3, FN1, FN3KRP, FPR1, FRMD8, FRS2, FSCN1, FTH1, FUCA2, FXR1, FXR2, FYN, FZD2, FZD6, G3BP1, G3BP2, G6PD, GABARAP, GABARAPL1, GABARAPL2, GAK, GALE, GALK1, GALK2, GALM, GALNT2, GANAB, GAP43, GAPDH, GAPVD1, GART, GBA1, GBE1, GBF1, GCLC, GCLM, GCN1, GDF15, GDI1, GDI2, GET3, GFPT1, GFPT2, GFUS, GGCT, GGT5, GGT7, GIPC1, GJA1, GLA, GLB1, GLG1, GLIPR1, GLIPR2, GLO1, GLOD4, GLRX, GLRX3, GLTP, GMFB, GMPPA, GMPPB, GMPS, GNA11, GNA12, GNA13, GNA14, GNAI1, GNAI2, GNAI3, GNAQ, GNAS, GNB1, GNB2, GNB4, GNE, GNG10, GNG11, GNG12, GNG2, GNG5, GNPDA1, GNPDA2, GOLGA7, GOLGA7B, GOLM1, GOLPH3, GORASP2, GOSR1, GOT1, GPC1, GPC6, GPHN, GPI, GPNMB, GPR107, GPR176, GPR39, GPR68, GPRIN1, GPS1, GPX1, GPX4, GRB2, GRHPR, GRIP1, GRK5, GRK6, GSDMD, GSDME, GSK3A, GSN, GSPT1, GSS, GSTM1, GSTM2, GSTO1, GSTP1, GSTZ1, GTPBP2, GUK1, GYS1, H1-1, H1-2, H1-3, H1-4, H1-5, H2AX, H3-7, H4C1, HAGH, HARS1, HBS1L, HDLBP, HEBP1, HECTD3, HEG1, HERC1, HERC2, HERC4, HEXB, HFE, HGF, HGS, HINT1, HINT3, HK1, HK2, HLA-A, HLA-B, HLA-C, HLA-DPA1, HLA-DPB1, HLA-DRA, HLA-DRB1, HLA-F, HLA-G, HNRNPA2B1, HNRNPC, HNRNPD, HNRNPF, HNRNPH1, HNRNPH2, HNRNPH3, HNRNPK, HNRNPL, HNRNPM, HNRNPU, HNRNPUL1, HPRT1, HRAS, HRH1, HSBP1, HSD17B10, HSDL2, HSP90AA1, HSP90AB1, HSP90B1, HSPA13, HSPA2, HSPA4, HSPA4L, HSPA5, HSPA8, HSPA9, HSPB1, HSPE1, HSPG2, HSPH1, HTRA1, HUWE1, HYAL2, HYCC1, HYOU1, IARS1, ICAM1, IDE, IDH1, IDH3A, IDH3B, IFNAR1, IFNGR1, IGF1R, IGF2BP2, IGF2BP3, IGF2R, IGFALS, IGFBP3, IGSF3, IGSF8, IKBKB, IL10RB, IL13RA1, IL18R1, IL1RAP, IL6ST, ILF2, ILK, IMPA1, IMPDH2, INF2, INHBE, INPP5A, INSR, IPO5, IPO7, IPO9, IQGAP1, IQGAP3, IQSEC1, IRAK1, IRGQ, IST1, ITCH, ITFG1, ITGA1, ITGA10, ITGA2, ITGA3, ITGA4, ITGA5, ITGA6, ITGA7, ITGAV, ITGB1, ITGB1BP1, ITGB3, ITGB5, ITGB8, ITM2B, ITM2C, ITPA, ITSN2, JAK1, JAK2, JAM2, JAM3, JOSD2, JPT1, KANK2, KARS1, KCNMA1, KCNN4, KHDRBS1, KIAA0319L, KIAA2013, KIDINS220, KIF11, KIF13B, KIF20A, KIF23, KIF2A, KIF5B, KIF5C, KIFBP, KIRREL1, KLC1, KLC2, KMT2A, KPNA1, KPNA2, KPNA3, KPNA4, KPNB1, KRAS, KRIT1, KYNU, L3HYPDH, LAMA4, LAMA5, LAMB1, LAMB2, LAMC1, LAMP1, LAMP2, LAMTOR1, LAMTOR2, LAMTOR5, LANCL1, LANCL2, LAP3, LAPTM4A, LARP1, LARS1, LASP1, LCMT1, LDHA, LDHB, LDLRAP1, LGALS1, LGALS3, LGALS3BP, LGALS8, LHFPL2, LHFPL6, LIMA1, LIMS1, LIN7C, LIX1L, LLGL1, LMAN1, LMAN2, LMNA, LNPEP, LONP1, LOXL1, LOXL2, LPAR1, LPP, LRIG1, LRP1, LRP8, LRPAP1, LRPPRC, LRRC1, LRRC15, LRRC40, LRRC47, LRRC57, LRRC7, LRRC8A, LRRC8E, LRRN4CL, LRSAM1, LSS, LTBP1, LTN1, LYN, LYPLA1, LYPLA2, M6PR, MAGEC1, MAGED2, MAMDC2, MAN1A1, MAN1B1, MAN2A1, MAP1A, MAP1B, MAP2K1, MAP2K2, MAP2K3, MAP3K20, MAP4, MAPK1, MAPK3, MAPKAPK3, MAPRE1, MAPRE2, MARCKS, MARCKSL1, MARK2, MAT2A, MAT2B, MATR3, MBLAC2, MCAM, MCC, MCM2, MCM3, MCM5, MCM6, MCM7, MCTS1, MDH1, ME2, MEAK7, MELTF, MET, MFAP2, MFAP4, MFGE8, MFSD1, MFSD2A, MGAT1, MGLL, MGRN1, MICA, MICALL1, MIEN1, MIF, MINDY1, MINK1, MITD1, MLF2, MLST8, MME, MMP14, MMP15, MMP2, MMS19, MOB3A, MOB3C, MOCS2, MON2, MOXD1, MPI, MPP1, MPP2, MPST, MPZL1, MRC2, MSH2, MSN, MSRA, MTHFD1, MTOR, MTPN, MVB12A, MVB12B, MVD, MVP, MYADM, MYBBP1A, MYBPC2, MYCBP2, MYG1, MYH1, MYH13, MYH2, MYH4, MYH6, MYH7, MYH7B, MYH9, MYL6, MYLK, MYO10, MYO1B, MYO1C, MYO1D, MYO1E, MYO5A, MYO6, MYO9B, MYOF, NAA15, NAA50, NACA, NAGK, NAMPT, NANS, NAP1L1, NAPA, NAPG, NARS1, NAT1, NCAM1, NCAM2, NCBP1, NCDN, NCK1, NCKAP1, NCS1, NCSTN, NDRG1, NDRG3, NECTIN2, NECTIN3, NEDD4, NEDD4L, NEGR1, NEO1, NF1, NF2, NFASC, NFKB2, NHERF1, NHS, NIBAN1, NIBAN2, NID2, NINJ1, NIPSNAP1, NIT2, NLGN2, NLRC3, NME1, NMT1, NNMT, NOL3, NONO, NOS1AP, NOTCH1, NOTCH2, NOTCH3, NPC1, NPEPPS, NPLOC4, NPM1, NPR2, NPTN, NQO1, NRAS, NRDC, NRN1, NRP1, NRP2, NSDHL, NSF, NSFL1C, NSUN2, NT5E, NTMT1, NTNG1, NUCB1, NUCLEOLIN, NUDC, NUDT5, NUMB, NUMBL, NUP205, NUP93, NUTF2, OBSCN, OCRL, OGA, OGFR, OGN, OLA1, OLFML2B, OPTN, OSBP, OSMR, OSTF1, OTUB1, OXSR1, P2RX7, P3H1, P4HA1, P4HA2, P4HB, PA2G4, PABPC4, PACS1, PACSIN2, PACSIN3, PAFAH1B1, PAFAH1B3, PAG1, PAICS, PAIP1, PAK2, PAK4, PALM2AKAP2, PAMR1, PANK4, PARD3, PARK7, PARP4, PARVA, PARVB, PC, PCBP1, PCBP2, PCDH1, PCDH7, PCDH9, PCDHB13, PCDHB14, PCDHB16, PCDHB2, PCDHGC3, PCID2, PCK2, PCM1, PCMT1, PCNA, PCOLCE, PCOLCE2, PCSK1, PCYOX1, PCYT2, PDAP1, PDCD10, PDCD1LG2, PDCD5, PDCD6, PDCD6IP, PDE8A, PDGFRB, PDIA3, PDIA6, PDLIM1, PDLIM5, PDXK, PEA15, PEBP1, PEF1, PELO, PFAS, PFDN1, PFDN2, PFDN5, PFDN6, PFKL, PFKM, PFKP, PFN1, PFN2, PGAM1, PGAP6, PGD, PGK1, PGLS, PGM1, PGM3, PGRMC1, PGRMC2, PHACTR4, PHGDH, PHLDA1, PHLDA3, PHPT1, PI4K2A, PI4KA, PICALM, PIN1, PIN4, PIP4K2A, PIP4K2B, PIP4K2C, PIP5K1A, PIP5K1C, PIR, PITPNA, PITPNB, PITRM1, PKM, PKP4, PLAA, PLAU, PLAUR, PLCB1, PLCB3, PLCD1, PLCD3, PLCG1, PLD1, PLD3, PLEC, PLEK2, PLEKHB2, PLEKHO1, PLEKHO2, PLIN3, PLOD1, PLOD3, PLPP3, PLS3, PLSCR3, PLTP, PLXNA1, PLXNA2, PLXNA3, PLXNA4, PLXNB2, PLXNB3, PMVK, PNP, PNPO, POLR2A, POLR2B, POLR2H, POR, PPA1, PPAT, PPFIBP1, PPIA, PPIB, PPID, PPIH, PPIL3, PPM1F, PPME1, PPP1CB, PPP1CC, PPP1R16A, PPP1R7, PPP2CA, PPP2CB, PPP2R1A, PPP2R2A, PPP2R5E, PPP5C, PPP6C, PPP6R3, PRDX1, PRDX2, PRDX5, PRDX6, PREP, PREPL, PREX1, PRKAA1, PRKAB1, PRKAB2, PRKAG1, PRKAG2, PRKAR1A, PRKAR2A, PRKCA, PRKCSH, PRKDC, PRMT1, PRMT5, PRNP, PROCR, PRPF19, PRPF4, PRPF8, PRPS1, PRPS2, PRPSAP1, PRPSAP2, PRRC1, PRRT3, PRSS23, PRXL2B, PSAT1, PSD3, PSEN1, PSMA1, PSMA2, PSMA3, PSMA4, PSMA5, PSMA6, PSMA7, PSMB1, PSMB10, PSMB2, PSMB3, PSMB4, PSMB5, PSMB6, PSMB7, PSMB8, PSMB9, PSMC1, PSMC2, PSMC3, PSMC4, PSMC5, PSMC6, PSMD1, PSMD10, PSMD11, PSMD12, PSMD13, PSMD14, PSMD2, PSMD3, PSMD4, PSMD5, PSMD6, PSMD7, PSMD8, PSMD9, PSME1, PSME2, PSMG1, PSMG2, PTGES3, PTGFRN, PTGR1, PTK7, PTP4A1, PTP4A2, PTPN1, PTPN11, PTPN12, PTPN23, PTPN3, PTPRA, PTPRD, PTPRE, PTPRF, PTPRG, PTPRJ, PTPRK, PTPRM, PTX3, PURA, PVR, PXN, PYCR3, PYGB, PYGL, QDPR, QSOX1, QSOX2, QTRT1, RAB10, RAB12, RAB13, RAB14, RAB18, RAB1A, RAB20, RAB21, RAB22A, RAB23, RAB27A, RAB27B, RAB31, RAB32, RAB34, RAB35, RAB39A, RAB39B, RAB3A, RAB3B, RAB3D, RAB3GAP2, RAB4A, RAB4B, RAB5A, RAB5B, RAB5C, RAB6A, RAB7A, RAB8A, RAB8B, RAB9A, RABAC1, RABIF, RAC1, RAC2, RACGAP1, RACK1, RAD23A, RAD23B, RAD50, RAE1, RAI14, RALA, RALB, RALY, RAN, RANBP1, RANGAP1, RAP1A, RAP1B, RAP1GDS1, RAP2A, RAP2B, RARS1, RASA1, RASA2, RASA3, RBX1, RCN1, RDH11, RDH14, RDX, RECK, RECQL, RELA, RELL1, RER1, RFTN1, RFTN2, RGS12, RGS17, RGS20, RHBDF1, RHBDF2, RHEB, RHOA, RHOC, RHOG, RHOQ, RIC8A, RICTOR, RIPOR1, RIT1, RND3, RNF128, RNF213, RNH1, ROBO1, ROCK1, RP2, RPA1, RPL10A, RPL11, RPL12, RPL13, RPL13A, RPL14, RPL15, RPL17, RPL18, RPL18A, RPL19, RPL21, RPL23, RPL24, RPL26, RPL27, RPL27A, RPL28, RPL29, RPL3, RPL30, RPL31, RPL32, RPL34, RPL35, RPL35A, RPL36, RPL38, RPL4, RPL5, RPL6, RPL7, RPL7A, RPL8, RPL9, RPLP2, RPN1, RPS10, RPS11, RPS12, RPS13, RPS14, RPS15, RPS15A, RPS16, RPS18, RPS19, RPS2, RPS20, RPS23, RPS24, RPS27, RPS27A, RPS27L, RPS28, RPS3, RPS3A, RPS4X, RPS5, RPS6, RPS6KA3, RPS7, RPS8, RPS9, RRAD, RRAS, RRAS2, RRBP1, RRM1, RSL1D1, RSPRY1, RSU1, RTCA, RTCB, RTN1, RTN4, RTRAF, RUFY1, RUVBL1, RUVBL2, S100A10, S100A11, S100A13, S100A16, S100A6, S1PR2, SACM1L, SAFB2, SAR1A, SBDS, SBSN, SCAMP1, SCAMP2, SCAMP3, SCAMP4, SCARB1, SCARB2, SCPEP1, SCRIB, SCRN1, SDC1, SDC2, SDC4, SDCBP, SDSL, SEC13, SEC16A, SEC22B, SEC23A, SEC23B, SEC23IP, SEC24A, SEC24B, SEC24C, SEC24D, SEC31A, SEMA3C, SEMA4B, SERINC1, SERINC3, SERINC5, SERPINB1, SERPINB6, SERPINB8, SERPINE1, SERPINE2, SERPINH1, SESTD1, SF3B1, SF3B2, SF3B3, SFN, SFPQ, SGTA, SH3BGRL, SH3BGRL3, SH3BP4, SH3GL1, SH3GLB1, SH3GLB2, SH3KBP1, SH3PXD2B, SHB, SHC1, SHMT1, SHMT2, SHPK, SIGLEC15, SKIC8, SKP1, SLC12A2, SLC12A4, SLC16A1, SLC16A2, SLC16A3, SLC16A7, SLC19A1, SLC1A1, SLC1A3, SLC1A4, SLC1A5, SLC20A1, SLC20A2, SLC22A23, SLC22A4, SLC23A2, SLC26A2, SLC26A6, SLC29A1, SLC2A1, SLC30A1, SLC30A7, SLC35B2, SLC35E1, SLC38A1, SLC38A2, SLC39A10, SLC39A14, SLC39A6, SLC3A2, SLC43A3, SLC44A1, SLC4A1, SLC4A2, SLC4A4, SLC4A7, SLC4A8, SLC5A3, SLC5A6, SLC6A6, SLC6A8, SLC6A9, SLC7A1, SLC7A11, SLC7A5, SLC7A6, SLC9A1, SLC9A6, SLCO3A1, SLCO4A1, SLFN5, SLITRK2, SLITRK5, SLK, SMAD3, SMARCC2, SMC2, SMC4, SMOC1, SMPDL3B, SMS, SNAP23, SNAP25, SNAP29, SND1, SNF8, SNRNP200, SNRPD3, SNTB1, SNTB2, SNX1, SNX11, SNX12, SNX17, SNX18, SNX2, SNX21, SNX27, SNX3, SNX33, SNX5, SNX6, SNX9, SOD1, SORD, SPARC, SPAST, SPG11, SPNS1, SPOCK1, SPPL2B, SPR, SPRY2, SPRYD7, SPTAN1, SPTBN1, SQSTM1, SRC, SRGAP1, SRGAP2, SRI, SRM, SRP14, SRP54, SRP68, SRP72, SRPX, SRPX2, SRRM1, SRSF1, SSBP1, SSC5D, STAM, STAM2, STAMBP, STAT1, STAT3, STC1, STEAP1, STEAP2, STEAP3, STIP1, STK10, STK11, STK24, STK25, STK26, STK3, STK38L, STK39, STK4, STMN1, STOM, STON2, STRADB, STRAP, STUB1, STX12, STX2, STX3, STX4, STX7, STX8, STXBP1, STXBP2, STXBP3, STXBP6, SURF4, SV2A, SVIP, SWAP70, SYNCRIP, SYNE2, SYPL1, SYT11, SYTL4, TAGLN2, TALDO1, TANC1, TAOK1, TAOK3, TARDBP, TARS1, TAX1BP3, TBC1D10A, TBC1D10B, TBC1D8B, TBC1D9B, TBCA, TBCB, TBCD, TBL3, TBXA2R, TCAF1, TCAF2, TCIRG1, TCP1, TENM1, TENM2, TENM4, TEP1, TFG, TFPI, TFRC, TGFB1, TGFBI, TGFBR2, TGM2, TGOLN2, THBS2, THBS3, THOP1, THUMPD3, TIMP1, TIMP2, TIMP3, TJP1, TJP2, TKT, TLN1, TLN2, TM9SF2, TM9SF3, TM9SF4, TMBIM1, TMED10, TMED2, TMED9, TMEM100, TMEM106B, TMEM109, TMEM119, TMEM132A, TMEM237, TMEM255A, TMEM51, TMEM63B, TMEM67, TMEM94, TMEM9B, TMSB10, TMX1, TNC, TNFAIP2, TNFAIP8, TNFRSF10B, TNFSF9, TNPO1, TNPO2, TNPO3, TNS2, TNXB, TOLLIP, TOM1, TOM1L1, TOM1L2, TOMM34, TOR1B, TP53RK, TPBG, TPCN1, TPD52L2, TPI1, TPM1, TPM4, TPP1, TPT1, TRADD, TRAPPC1, TRAPPC3, TRAPPC8, TREM1, TRIM25, TRIM28, TRIM32, TRIM47, TRIO, TRIOBP, TRIP10, TRIP12, TRIP13, TRIP6, TRMT112, TSG101, TSN, TSNAX, TSPAN14, TSPAN3, TSPAN4, TSPAN5, TSPAN6, TSPAN9, TTC1, TTC7A, TTC7B, TTLL12, TTN, TTYH3, TUBA4A, TUBB, TUBB3, TUBB4B, TUBB6, TUBGCP2, TUBGCP3, TUBGCP4, TUBGCP5, TUFM, TWF1, TWF2, TXN, TXNDC17, TXNIP, TXNL1, TXNRD1, TYK2, UAP1, UAP1L1, UBA1, UBA2, UBA5, UBA6, UBA7, UBE2K, UBE2L3, UBE2M, UBE2O, UBE2Z, UBE3C, UBE4B, UBL3, UBL5, UBQLN1, UBR4, UBTD1, UBTD2, UBXN1, UBXN6, UCHL1, UCHL3, UEVLD, UFC1, UFD1, UFL1, UFM1, UGCG, UGDH, UGGT1, UGP2, ULK3, UMPS, UNC45A, UNC5B, UPF1, UROD, USO1, USP14, USP24, USP46, USP47, USP5, USP6NL, USP7, USP8, UTRN, UXS1, VAC14, VAMP2, VAMP3, VAMP5, VAMP7, VANGL1, VARS1, VASP, VAT1, VAT1L, VBP1, VCAN, VCL, VCP, VEPH1, VIM, VLDLR, VNN1, VPS11, VPS13A, VPS13C, VPS16, VPS18, VPS25, VPS26A, VPS28, VPS29, VPS35, VPS35L, VPS36, VPS37B, VPS37C, VPS45, VPS4A, VPS4B, VPS50, VPS9D1, VTA1, VTI1B, WARS1, WASF2, WASHC4, WASHC5, WASL, WBP2, WDFY1, WDR1, WDR11, WDR20, WDR37, WDR44, WDR48, WDR6, WDR82, WDR87, WNT5A, WWP1, XKR8, XPNPEP1, XPO1, XPO5, XPO7, XPOT, XRCC5, XRCC6, XYLT1, YARS1, YBX1, YBX3, YES1, YKT6, YWHAB, YWHAE, YWHAG, YWHAH, YWHAQ, YWHAZ, ZC3HAV1, ZDHHC14, ZDHHC20, ZDHHC5, ZDHHC8, ZFPL1, ZYX, ZZEF1
